Gene lists read by software from the paper's tables and supplementary files (Rummagene). Names were converted to human gene symbols, whatever the organism studied; row order is not kept.

Genes (5): LPAR1, LPAR2, LPAR3, LPAR4, LPAR5
Column: ijms-19-01827.nxml--LPAR_Subtypes
Caption: studies. The various subtypes of the LPARs and their physiological functions are illustrated in **Table 2**  LPA receptor subtypes and their biological functionsLPA1LPA2LPA3LPA4LPA5LPA6

Paper: PMC6073975
